Source: Rummagene, which extracts columns of genes from supplementary tables. Genes are given as human symbols even where the study used another organism, and not in the table's order.

Genes (19): ACTBL2, ANXA11, COL6A3, GLI2, KLB, MACF1, MCTP2, MTMR11, NOP16, PDXP, PLPP1, PRUNE2, RANBP2, RNF25, TCEA3, TINF2, TRIP12, ZPLD1, ZRANB3
Column: fgene-12-622886.nxml--Gene
Caption: algorithms; p. P-56-L in MTMR11, p. P-241-S in TINF2, and p. Y-161-C in ZRANB3 (**Table 3**)  Protein prediction algorithmsACTBL2ANXA11COL6A3GLI2KLBMACF1MCTP2MTMR11NOP16PDXPPPAP2APRUNE2RANBP2RNF25TCEA3TINF2TRIP12ZPLD1ZRANB3

Paper: PMC8058362
